Paper: PMC7106651
Source: Rummagene, which extracts columns of genes from supplementary tables. Genes are given as human symbols even where the study used another organism, and not in the table's order.

Column: 13073_2020_731_MOESM1_ESM.xlsx-Tab_S1-Unnamed_1
Caption: ligandomics was performed by reversed phase liquid chromatography coupled mass spectrometry as previously described [**1**]  Additional file 1. Contains supplementary table Tab. S1: HLA class I and II restricted peptides from the 113 candidate genes identified by HLA ligandomics in patient cohort 1 (n = 55)
Genes (112): EIF4B, MET, HMOX1, EGLN3, HLA-B, POSTN, HLA-DRA, STAT6, ABI3BP, HNRNPA1, HLA-E, ALDOA, RPS20, FSCN1, ABCA1, DDIT4, PGF, HLA-DMA, BGN, LGALS3BP, PEA15, PA2G4, TSC2, ADM, VEGFA, RPLP0, VIM, ANXA2, ANXA4, PFKP, MARCKS, SAP30, VCAM1, RRAD, KCNMA1, HTRA1, LAMC1, EDIL3, CANX, LOXL2, MVP, BTF3, GAPDH, UBA52, GLRX, AGRN, HLA-A, CEBPA, RPS11, HLA-DOA, KRT8, CAVIN1, TRIB3, ANGPTL4, HSPB8, TMED9, HLA-DRB5, RBPMS, ARCN1, LOX, RRAGA, TNS1, COL1A1, COL1A2, CCND1, RPS27A, B2M, SCARB1, STBD1, BNIP3, FN1, KRT18, ALDOC, EEF1A1, FUS, PKM, IFI27, NAMPT, NNMT, PLIN2, ANXA5, GAA, HLA-C, COL4A2, PLOD2, GAL3ST1, STC1, IGFBP3, P4HA2, SCD, SHMT2, SPARC, C3, PLOD1, CTSD, PAM, COL6A2, SLAMF7, FCGR1A, RB1, ITGB2, RPS19, HLA-DRB1, ACTB, SLC6A8, NPM1, SLC16A3, SNRPB2, IFI30, ACLY, NDRG1, KLF7
